Gene lists read by software from the paper's tables and supplementary files (Rummagene). Names were converted to human gene symbols, whatever the organism studied; row order is not kept.

Genes (10): GAPDH, CYBB, KEAP1, NFE2L2, NOS2, TGFB2, IL6, HMOX1, TGFB1, IL1B
Column: biomedicines-11-00474.nxml--Official_Symbol
Caption: obtained by employing a LightCycler® 480 System (Roche Molecular Systems, Inc., Pleasanton, CA, USA). **Table 1**  The list of primers used for qRT-PCRIL1BIL6NOS2CYBBHMOX1KEAP1NFE2L2TGFB1TGFB2GAPDH

Paper: PMC9953171
